Paper: PMC7648959
Gene lists read by software from the paper's tables and supplementary files (Rummagene). Names were converted to human gene symbols, whatever the organism studied; row order is not kept.

Column: CTM2-10-e227-s002.docx-2-Gene
Caption: Supporting Information  Click here for additional data file
Genes (13): ACAN, ACTB, ANGPT1, ANGPT2, BGLAP, CFD, COL2A1, FABP4, GAPDH, IGFBP2, PTX3, RUNX2, SOX9
